Paper: PMC3412164
Source: Rummagene, which extracts columns of genes from supplementary tables. Genes are given as human symbols even where the study used another organism, and not in the table's order.

Column: 1471-2164-13-274-S7.xlsx-35Signature_gmx-Table_2S_Gene_sets_used_for_data_analysis
Caption: calculated for a panel of 50 chemotherapeutics (CTX, list of drugs see Additional file **7**)  Additional file 7Figure S4. Enrichment of small intestinal signature in Caco-2 cells upon differentiation. Heatmap representing enrichment scores obtained by gene set enrichment analysis of the selected panel of gene sets. Genes in the various cell lines were ranked according to their relative average expression (n = 2-3) in the given cell line compared to a panel of healthy epithelial tissues. Details see Additional file 6, material and methods  Click here for file
Genes (24): PROX1 JUN MMP7 FGF18 LGR5 AXIN2 TCF7 FGF4 VIM NRCAM PPARD TCF4 TBXT MYCBP LEF1 FOSL1 CLDN1 ID2 APCDD1 S100A4 CCND1 VEGFA FSCN1 MYC

Column: 1471-2164-13-274-S7.xlsx-35Signature_gmx-Unnamed_1
Genes (14): HGF SNAI1 ZEB2 ZEB1 HOXA5 HMGA2 FN1 VIM GREM1 TWIST1 TNC CDH2 SNAI2 FOXC2

Column: 1471-2164-13-274-S7.xlsx-35Signature_gmx-Unnamed_2
Genes (28): PTPRO CD44 SORBS2 SCN2B SOAT1 TEAD2 FMNL2 ASRGL1 LGR5 IGFBP4 BEX2 CENPF FSTL1 TNFRSF19 BCL2 TACC1 PRELP MPP3 SLC1A2 EPHB3 CYP2E1 PTHLH ST3GAL3 BEX1 SLCO3A1 SLC38A4 KIF26B PSRC1

Column: 1471-2164-13-274-S7.xlsx-35Signature_gmx-Unnamed_3
Genes (32): SLC1A1 SLC16A3 SLC2A5 ABCC5 ABCG2 ABCC3 ABCB1 ABCC2 SLC22A4 SLC10A2 SLC28A1 SLC29A2 SLC6A14 SLC7A5 SLCO2B1 SLC36A1 ABCC1 SLC16A8 SLC28A3 SLC29A3 SLC1A5 SLC15A1 CDH17 SLC22A5 SLC29A1 SLC3A1 SLC3A2 SLC7A9 SLC16A1 SLC28A2 SLC19A1 SLC5A1

Column: 1471-2164-13-274-S7.xlsx-35Signature_gmx-Unnamed_4
Genes (109): SLC39A2 SLC6A7 SLC46A1 SLC12A3 SLC16A7 SLC31A2 SLC25A11 SLC11A1 SLC25A14 SLCO1B3 SLC17A5 SLC18A3 SLC31A1 NHERF2 SLC4A11 SLC23A1 SLC7A8 SLC25A13 SLC25A4 SLC22A11 SLC13A4 SLC11A2 SLC22A4 SLC34A1 SLC20A2 SLC22A14 SLC4A1 SLC5A3 SLC43A1 SLC1A6 SLC22A8 SLC18A2 SLC67A1 SLC30A3 SLC2A8 SLC16A8 SLC22A12 SLC13A2 SLC25A3 SLC34A3 SLC1A5 SLC5A1 SLC25A5 SLC28A2 SLC6A9 SLC14A1 SLC22A7 SLC4A3 SLC7A2 SLC2A5 SLC16A3 SLC6A4 SLC22A1 SLC1A1 SLC7A1 SLC3A1 SLC30A5 SLC16A2 SLC5A7 SLC12A6 SLC29A1 SLC5A6 SLC17A4 SLCO1B1 SLC19A1 SLC22A6 SLC7A7 SLC1A4 SLC40A1 SLC17A3 SLC16A6 SLC23A2 SLC4A4 SLC10A1 SLC29A2 SLC10A2 SLCO2A1 SLC7A6 SLC12A4 SLC17A2 SLC22A13 SLC12A1 SLC24A1 SLC28A1 SLC2A4 SLC16A4 SLC6A20 SLC7A9 SLC12A2 SLC6A3 SLC26A2 SLC6A2 SLC35A1 SLC20A1 SLC12A7 SLC22A3 SLC22A2 SLC15A1 SLC38A3 SLC22A16 SLC16A10 SLC33A1 SLC34A2 SLC17A1 SLC22A5 SLC8A1 SLC2A2 SLC25A17 SLC15A2

Column: 1471-2164-13-274-S7.xlsx-35Signature_gmx-Unnamed_5
Genes (36): SLC17A4 SLC3A1 SLC2A2 SLC6A20 SLC39A5 SLC25A37 SLC28A2 SLC26A3 SLC36A1 SLC7A9 SLC15A1 SLC6A4 SLC12A6 SLC13A2 SLC39A4 SLC30A10 SLC7A7 SLC67A1 SLC4A7 SLC1A1 SLC19A1 SLC16A10 SLC23A1 SLC5A11 SLC5A1 SLC6A19 SLC46A3 SLC10A2 SLC25A45 SLC2A5 SLC29A2 SLC41A2 SLC31A1 SLC16A1 SLC5A12 SLC5A9

Column: 1471-2164-13-274-S7.xlsx-35Signature_gmx-Unnamed_6
Genes (44): ABCA3 ABCA4 ABCC11 ABCG4 ABCA9 ABCA5 ABCC8 ABCB4 ABCE1 ABCD1 ABCC4 ABCC12 ABCF3 ABCF2 ABCB7 ABCC6 ABCD2 ABCC1 ABCC3 ABCA13 ABCG2 ABCG5 ABCG8 ABCA8 ABCB8 ABCC2 ABCC9 ABCC10 ABCC5 ABCA7 ABCB5 ABCD3 ABCB6 ABCF1 ABCD4 ABCA6 ABCA2 ABCB10 ABCB9 ABCA12 ABCA1 ABCB11 ABCB1 ABCG1

Column: 1471-2164-13-274-S7.xlsx-35Signature_gmx-Unnamed_7
Genes (135): ZNF367 TROAP KPNA2 AURKB UHRF1 FANCI ESPL1 LYAR NUF2 TACC3 CCNA2 EXO1 TOP2A NCAPG2 EZH2 FOXM1 CENPN IQGAP3 CDCA3 SNRPF CENPM DIAPH3 GINS2 AURKA LMNB2 CDCA7 ECT2 PAICS RFC3 KIF20A CCNF PTTG1 CEP55 DTL MELK FEN1 CHEK1 RRM2 KNL1 SPC25 RNASEH2A RAD51 TRIP13 STIL DTYMK BIRC5 SKP2 H2AZ1 KIF2C TK1 MTFR2 UBE2T HJURP PSMA5 PLK1 CENPK CENPE CDC25C POLE2 KIF11 MCM7 BUB1 DDX39A NCAPH MAD2L1 TTK OIP5 KIF18B RFC4 CENPA BUB3 KIF23 ZWINT BUB1B ASPM KIF4A RAN SPAG5 PSMD14 CDKN3 CCNB1 CDC45 H2AX CKAP2L SNRPG CKS2 MCM6 RANBP1 SAPCD2 MKI67 DNAJC9 CENPW NCAPD2 DEPDC1 UBE2S PHF19 CCNB2 ANLN SMC2 GTSE1 KIF14 RACGAP1 MCM2 CDC25A MCM4 TUBA4A CKAP2 NUSAP1 MCM3 HMMR MCM10 CDK1 KIF15 TMPO CDCA8 ZNF511 DBF4 BORA RAD51AP1 PCLAF CENPF ERCC6L DLGAP5 PRC1 CENPU UBE2C EBP CDCA5 PLK4 CCT7 CDC20 NCAPG TPX2 LMNB1 PBK

Column: 1471-2164-13-274-S7.xlsx-35Signature_gmx-Unnamed_8
Genes (50): ARHGAP30 KIF24 DNAJC7 WDR59 TRAF3IP3 PTPRC H1-10 ELMO1 PAXIP1 FMNL1 NCKAP1L ITGAL ABHD18 CRLF3 LAIR1 SNRPF NKG7 NSL1 PTPN22 IL2RG RGL4 KDM2B THOC2 ARHGEF6 EP400 NGLY1 GIT2 USP22 BATF3 RGS18 IKZF1 CHD1L ARHGAP15 ITGA4 IRAG2 SLFN11 ANP32B NXT2 ALOX5AP MTCP1 ARHGAP9 FERMT3 ABCD2 ST8SIA4 PIK3CG MYO1G HCST H1-5 ANKLE1 SLA

Column: 1471-2164-13-274-S7.xlsx-35Signature_gmx-Unnamed_9
Genes (49): DAG1 PTTG1IP MAFF PFKFB2 FNBP1L BOK AGAP1 UACA CBY1 SH3D19 GIPC1 CNN3 RIPK4 PLS3 RND3 CHKA DDAH1 MANSC1 CYTH3 ITGB5 SH3BP4 CYFIP1 FARP1 HDAC11 TMBIM1 CD9 ELOVL1 BCL2L2 TMEM38A KDELR3 DNAJB2 SHROOM3 RHPN2 WWC2 TJP1 SLC25A27 TRIM2 GULP1 GNA11 ANXA2 AKT1S1 TPM1 BAIAP2L1 ASAP2 LGALS3 TMEM184B ACTN3 SPAG1 HM13

Column: 1471-2164-13-274-S7.xlsx-35Signature_gmx-Unnamed_10
Genes (102): CREB3L3 GGT1 CIDEC RBP2 MUC3A TNFRSF1B RAPH1 MAPKBP1 HAPLN4 MME NAGS NFIB REEP6 RPL37A TMC5 CIITA SLC7A7 CTSD KHK AAK1 PRKAB2 SLC5A1 JMJD1C SLC5A9 GATA5 WWC1 TMUB1 SLC28A1 GGTLC1 PTGR1 PABPN1 BAG4 CYP3A4 ATP6V0E1 UGCG CDHR5 ADIRF ESPN SOAT2 SUSD2 MARVELD2 LUZP1 XPNPEP2 TMEM92 HKDC1 MAP3K11 CCL25 CES2 CRAT TYMP SLC8A1 SLC13A2 APOA1 GRB10 TIAM2 MTTP TTC36 APOC3 RNF213 ANKRD12 TMEM120A JUN FBP1 GSTA1 DLC1 EZR CMIP USP47 SCTR SLC52A1 TMEM184A PRODH CYP3A5 PDGFA PLAAT4 ZDHHC21 SLC15A1 SULT2A1 MYH14 FAM20C NKTR RESF1 NSUN6 TFPI ALDOB ALPI FBXL3 RHOBTB2 PCSK5 SFXN3 SLC5A11 APOB TM4SF5 SLC6A19 DGKZ VIL1 ATP6V0A2 CDC14A KDM6B SLC6A8 PKP4 CIB2

Column: 1471-2164-13-274-S7.xlsx-35Signature_gmx-Unnamed_11
Genes (156): EVI5 RPL37A XPR1 SLC6A19 SLC7A8 GGT1 KLF9 GGNBP2 TFPI APOC3 SH2D3A LIN37 ADAT3 VIL1 PLCB3 PRODH SF3A2 LMF1 TCF25 RABL6 KNOP1 ACACB ZNF626 PPP1R10 GLYR1 ZBTB16 TPPP SMOX CSPP1 TAF3 FKBP5 SFXN3 PRDX2 CEP350 MAP3K11 CREB3L3 ADH4 MBD3 AAK1 MYH14 TTF1 PRPF6 MFN2 BRD4 PAOX LUC7L RBP2 GTF2F1 NAALADL1 EIF5B DKC1 PTEN ESF1 NDUFS8 APOA4 MARVELD2 APOA1 DGKZ PRRC2C TMEM106C USP36 HOMER3 ZC3H7B ZFP41 ACVR2B DNASE1 RAPGEF3 TBX2 USP40 HTRA4 DLC1 WRAP73 NFIB LCT ACBD3 RSF1 ARHGEF1 TNRC6A DHDH ZNF205 EZR ANKRD11 AQP10 SAMHD1 CLDN5 HKDC1 BDP1 AKR1A1 UBTF ESPN RNF213 CDC14A IWS1 TNFRSF1B XPNPEP2 LRCH4 FIP1L1 REV1 ATP6V0A2 GHRL SYMPK NAV1 SP100 FOLH1 CDHR5 PALD1 TPP1 PCSK5 APOB FGFR1 PHF3 NPC1L1 WASF2 RBFA GSDME SLC29A2 ERCC5 ALPI MTTP LPIN2 SLC4A7 SH2B2 ALDOB SUPT6H PDGFA PAPPA RBM25 RBM33 ANKRD12 ERICH4 CYP3A4 PRMT2 HAPLN4 VEGFA SCAND1 LMO4 ZNF587 USP47 RPL35A CWF19L2 PAQR7 DYNC2I1 CMIP JAK1 PALLD KDM6B PELO SRRM2 GOLGA8A LUZP1 SUSD2 TMUB1 AP3B1 ENPP7 GPD1 MACF1

Column: 1471-2164-13-274-S7.xlsx-35Signature_gmx-Unnamed_12
Genes (262): LIPA SLC2A2 PRKG2 DNASE1 ABCG5 NFIB MAOB UBE2Z SLC6A20 DAB1 FAM3C APOA1 CRLS1 PIM1 TREH ADIRF GGT1 PLAAT4 BAG4 YPEL3 MRO ATP6V0A2 PEBP1 C17orf78 SOAT2 MOGAT2 RHOBTB2 IFNGR1 NTS RAB30 LMBR1L GGTLC1 C1QTNF12 SLC15A1 ESPL1 RPL37A ABCC2 CIDEB CLDN15 LEAP2 HLA-DMB CD74 SLC6A4 MYO15B JMJD1C ENPP3 CES2 SEMA6A RESF1 PNLIPRP2 ACE CYBRD1 VNN1 REEP6 DENND5B TRIM3 HLA-DRB1 USP47 PCSK5 SPINT1 TIAM2 ANKRD12 HYCC1 SGMS2 ABCB1 GSTA1 TFEC CTSD CYP4F2 CIB2 ARG2 NAGS ACY3 NR0B2 PXDC1 MAPKBP1 GOLIM4 APOC3 KDM6B ALDOB PKP4 APOA4 PLA2G12B SLC39A4 AP1M1 SLC16A4 APOB GAL3ST1 BTG3 GPX4 RAB18 GCHFR SLC5A12 SEC16B TMEM184A AQP11 EPS8L2 DPP4 FMO1 TM4SF5 TTC36 C1orf115 ASXL1 AQP7 CHN2 MDK TFPI CYP3A4 CYP2C19 CTSZ FGL2 FAM20C TNIK CCL25 CPA2 NSUN6 TMEM92 SEC22C PNISR TBX3 SI ALPI SQSTM1 ZDHHC21 CDHR2 ACOX1 ATP6V0E1 DGAT2 SLC23A1 MST1 ERICH4 SLC2A5 SEMA6D OSBPL1A TM4SF20 TFG CLDN2 RGS2 WWC1 AAK1 PRKAG2 PTPRH MMP1 LPGAT1 SLC28A1 MAF CYP3A5 TMEM120A SERPINB6 SERPINA1 CLCN5 VIL1 VAMP2 SSUH2 OGDH SFXN3 KHK MUC17 CYP3A7 ACE2 SLC52A1 CAMK2D ARHGAP21 PDZK1 GPD1 ENTPD7 NUCB1 SLC8A1 SLC6A8 SORL1 HLA-DMA SLC5A1 SLC6A6 ENPEP NAALADL1 PUS10 USP2 EZR EWSR1 SLC5A9 SLC5A11 SRRM2 GK LUZP1 GATA5 SAT2 PNPLA6 CRAT RBP2 SOWAHA VPS13B NUMB SCAMP5 CPEB4 RAB17 NQO2 AADAC HAPLN4 KCNJ13 OGG1 DEPDC7 RAPH1 PLA2G4C SUSD2 RNF213 GALNT6 GDA ESRRG TMC5 IL32 ACBD5 XPNPEP2 SULT2A1 CDC14A SLC7A9 MTTP CGN C5orf24 CDHR5 PMP22 FBP1 GOLT1A LRP5 MEP1B PCK2 CYP2D6 NKTR PRKAB2 CFLAR PTGR1 JUN SFI1 TMED4 APOBEC1 DPEP1 DGKZ CRYBG2 TMEM41A MB21D2 TMEM74B CPS1 FMO5 DHDH CIDEC SLC13A2 SLC6A19 PRODH AQP3 FLVCR1 SLC7A7 PLIN2 GSDME HERC4 AMFR FNIP1 PDGFA KLF7 CIITA PRAP1 MME CREB3L3 GRB10

Column: 1471-2164-13-274-S7.xlsx-35Signature_gmx-Unnamed_13
Genes (153): AKR7A3 CHN2 EIF5A RNF186 PDZK1 PRSS3 LPGAT1 S100G MEP1B ALPI UGT1A4 SLC7A7 PCK2 FBP1 TM4SF20 LIPA CDHR2 ADH6 MICALL2 MGAM CYP2C9 PLA2G2A DPP4 SLC6A20 HEBP1 CBR1 PBLD MAF CD36 CCK APOA4 CYP3A7 SLC39A4 SULT1A1 SI TM4SF4 TARP CDHR5 KHK HLA-DRB5 HLA-DRB1 AQP3 SOAT2 PLAAT4 DEFA6 ENPEP GIPC2 SLC52A1 REG1B UGT1A9 BST1 TM4SF5 APOA1 FOLH1 SFXN3 HLA-DRB3 SLC7A9 CYP2C18 PRSS1 OLFM4 DGAT1 SLC5A1 UGT1A3 XPNPEP2 APOBEC1 CTSE DPEP1 CCL5 MYO1A SERPINA1 TOM1L1 RPS4Y1 MSMO1 SULT2A1 LGALS2 CCL25 ANXA13 DEFA5 UGT1A5 OTC APOB ABCG5 INSIG1 SLC15A1 UGT1A1 ALDOB GATM SLC30A1 TREH OAT FAM3C GBA3 TMC5 MTTP AKR1B10 ACY1 SLC28A2 NELL2 LDLR TKFC HLA-DRB4 DNASE1 CYP3A4 TMPRSS15 SLC2A5 BCL3 VNN1 GIP HBB LCT HSD17B2 GLS SLC25A37 REG3A REG1A HBA2 KDM5D GK CYP2C19 ADGRG6 UGT1A10 CYP4F2 APOC3 SLC2A2 KCNJ13 DMBT1 GSTA1 DDC UGT1A8 ABCG2 CASP1 MYO15B S100A8 GLRX MME CYP3A5 HBA1 UGT1A7 CPS1 CRYZ ACE CIDEB AADAC NPC1L1 MTARC2 LYN DDX3Y CLDN15 ANPEP ACE2 PRSS2 SST UGT1A6

Column: 1471-2164-13-274-S7.xlsx-35Signature_gmx-Unnamed_14
Genes (486): SSPN FAR2 NDC1 KIF15 KCNJ2 GINS1 SLC30A7 MED30 KCTD14 C12orf57 PLAGL1 MELK MEF2C RPP40 NUF2 MRPS15 VRK1 FGFR2 NOL7 UBR5 SPAG1 NME7 AMMECR1 NUSAP1 VRK2 STMN1 NRARP FOCAD EIF4A3 PKP2 PTTG1 SAMD13 IQGAP3 PSD3 RAB28 SNRPD1 QTRT2 IL1R2 KIF16B SAMD5 CENPW DBF4 OXCT1 CDC23 ATAD2 RXYLT1 DHX15 IFT57 CNNM4 SIRAL1 PARVA MUC12 GSPT2 TPGS2 UTP15 DRC8 ACOT13 MAD2L1 FERMT1 SLC12A2 CKAP2 CCNB2 CDC7 JADE3 PBK PGM2L1 SLC30A9 OTUD6B LRIG1 BCCIP DDX10 SHROOM2 SATB2 ATF7 AFG2A SLC44A1 SMIM14 FKTN LYST FAIM SRPRB SPIN4 AXIN2 ZC3HAV1L SPRY2 IER3 SMC2 GLIPR2 SUMF1 KIF9 MIPEP DIPK1A CA12 SLC25A33 DDX31 LPAR6 AHCYL2 LDAH REPS2 NXPE1 ESF1 RSL24D1 COX18 PFAS CASD1 CHAC2 GJB2 CEACAM7 CEP68 ADH5 SNRNP25 SLC39A8 SETBP1 TIGAR CMSS1 NIPSNAP2 CLMN MFAP3L GPX2 PPARG NUP37 HMGB3 FRMD5 NR2C1 NUDT6 ZNF738 L3MBTL3 RHOBTB3 C9orf152 EDEM3 TOP2A PRPS2 ZFP90 RNASEH2B AHI1 TEX11 NAP1L1 WIPI1 BBS7 GSAP AURKA RBM3 CPA3 TSEN15 SLPI PLA2G2A PRKAR2B CCL28 MYC APOBEC3B SDHAF3 CDCA7L FANCD2 HLTF GNE MUC1 PPA2 PUS7 ACSM3 FXYD3 GINS2 GLUL CPM EBNA1BP2 UBE2Q2 NID2 LEFTY1 RAD51AP1 NOX1 SLC60A1 MCM5 COQ2 RIDA ELF3 MAP2K6 E2F8 ADK GOLM1 SQOR HMGA2 SLC25A12 HNMT CFL2 LRRCC1 RGMB SOX4 SCN9A FANCI DUT CAAP1 BUB1B RARRES1 DPY19L4 TCEA3 BCAP29 MTFR2 HSPA2 GNPTAB SCARA5 UTP4 IKZF2 ARRDC3 NOTCH2 STIL PIGZ RTN4IP1 LARS2 DARS1 HPSE NUCKS1 MDFIC MTSS1 NREP PRIM1 GGH ATP23 SLC2A10 CMTM6 FAM204A AGR2 ARID5B DHRS9 SLC16A14 CLASP2 TWSG1 TTC39A POSTN TFCP2L1 TIMM8A CKS2 LSM5 C1QBP HLA-DQA1 BID PRKDC HMMR WARS2 AGPAT5 NUDCD1 FZD6 TSPAN6 SCFD2 ASPM FKBP1A CDCA7 P2RY14 BUB1 BACE2 RFC4 PTGDR MRAP2 MRPL15 TTC27 PPAT PLSCR4 ZSWIM7 LDHB SH3KBP1 ZDHHC2 TASP1 ABCA1 MDC1 SOAT1 TRAF5 SACK1D SCO1 RIOX2 MYO5C DNAJC12 TSEN2 EEF1E1 RCAN3 TMEM123 DLGAP5 PLK4 HNRNPA0 ACVRL1 PPT1 DCAF13 CYP39A1 TMEM97 LPCAT2 PPP1R9A ZWINT MS4A12 RRP15 SMAD9 CCDC34 GALNT5 MRPL13 ANKRD22 TFDP1 POLR1B ILDR1 ATR STEAP1 TLE1 SH3BP4 CROT ESRP1 CA4 CEP41 SET WLS ATP10B PGM2 DPCD EMP2 PTPRO FAM241A ZNRF3 TACC1 USP46 BBIP1 NUDCD2 MYOF RACGAP1 GPX8 PRKD3 MARCKS PARM1 PGGT1B NSUN7 GNL3 PCSK6 KIF11 TIFA PROSER2 EZH2 MYRIP MUC4 TSPYL4 VSIG2 HELLS GTF2A2 FARSB TYMS CKAP4 LRPPRC IMPA2 COG2 WDR36 SOX9 CENPA SPMIP4 CCNB1 MPHOSPH6 ATP2C2 ITGB3BP MRPL39 ALKBH8 SNRPD2 COQ3 ABCC4 XRCC5 P3H2 NEBL IFT74 PITPNM3 CNTN3 XPNPEP3 TTC8 STX19 HPF1 ZNF367 E2F7 DEPDC1 ARL6 ITM2C RRM2 FARP1 CPNE8 SERTAD4 CD44 NOLC1 SOSTDC1 BEX3 CFTR SGO2 ITLN1 PDGFD EFNA5 MYB CENPU MTMR2 MFHAS1 LZTFL1 CLCA4 PTRH2 RNASET2 NOC3L PPP2R3A ANAPC10 TCEAL9 RFC3 DNAI4 CNOT8 PPIL1 CHIC1 IPO5 DTD2 CENPN UTP25 PROM2 SRI RSU1 CD59 TMPO BEST2 QPCT CCT2 MYO1B DNAJC9 PRMT5 NUP35 TRIO EBPL MIS18A PIGN NETO2 ANLN KREMEN1 PLCB4 RPL31 CD24 BEX4 TM4SF1 SULF2 ST6GAL1 DPP10 TBC1D4 TMED3 ZBTB10 PRKACB BZW2 DNMT1 TMEM267 GNAI1 ATXN10 NHP2 ASPH NDC80 SIPA1L2 UTP14A NDUFAF4 NXPE4 HK1 DPY19L1 MOB1B IFT80 EPHA4 CENPK THAP10 JPH1 LRIG3 PPP1R14C FBXO5 PHTF2 TFAM MPZL2 BTG3 SLC1A4 PTPRN2 SASH1 UCHL3 PRC1 PSMG1 MTHFD1L PCLAF TMA16 STAU2 POLE2 PLCE1 SETD7 CHEK1 BTC TRUB1 TTF2 RFC5 CDC42EP3 DPF3 ARMC10 ECT2 BEX2 MRPL1 CLIC4

Column: 1471-2164-13-274-S7.xlsx-35Signature_gmx-Unnamed_15
Genes (59): NPM1 PPM1H NAP1L1 CLDN1 SINHCAF UBE2T RNF43 ATP6V1C2 SLC39A6 RAN FZD3 ASCL2 IFITM3 BMP4 IFITM1 CCSAP CNPY2 PMAIP1 CHD7 TGFBI CYP39A1 CDC25B FAM89A SQLE CDH3 PNPT1 CD44 MACC1 C2 SYT1 GPATCH2 TMEM41A MSI2 FOXQ1 MYC NAA25 GNL3 NUTF2 NEDD4 ENC1 DPEP1 NFE2L3 HILPDA CEMIP SESTD1 SNTB1 TRIM2 MAP3K20 PLAAT3 INPP5D DCAF13 PDP1 S100A11 GALNT6 GDF15 SOX4 TIMP1 CCND2 ACTN1

Column: 1471-2164-13-274-S7.xlsx-35Signature_gmx-Unnamed_16
Genes (67): ITGB8 ORC5 SKIC3 HOXA9 GASK1B SFRP4 COL1A1 MMP12 AZGP1 KRT6B NOL8 COL11A1 HOXA10 COL12A1 FRMD6 SPP1 NEBL TRIM2 QSER1 POSTN HSPH1 THY1 CD24 MMP7 DMXL1 SLC39A10 ANK2 PRP4K ECT2 TTC3 PLCB4 SEMA3C SULF1 CTHRC1 RAD50 ATAD2 PHLDA1 PI15 RNF6 GORAB TRNT1 ASPH CHD1 COL1A2 DNAJC10 KRT23 ITGAV COL3A1 ESR1 DIO2 CLDN1 CLDN8 TACSTD2 ATR DCPH1 HAUS6 SUCLA2 VCAN GALNT7 EREG CYP1B1 CMTR2 MMP3 GREB1 SLC39A6 SPOCK1 ZNF207

Column: 1471-2164-13-274-S7.xlsx-35Signature_gmx-Unnamed_17
Genes (325): ARSA NCOA4 FLCN HTATIP2 RIPK3 UBC GADD45A UACA MAST3 ACOX1 CRYBG2 SNRK PSAP LEAP2 SIRPB2 CYP3A7 MUC13 TLE5 SLC6A19 IL15 NDST1 SERPINA1 GNG12 FBLIM1 HMOX1 PLAAT4 SLCO2A1 TRIM31 CDKN1A APLP2 BNIP3 PFKP PHACTR2 GPRC5A TUBAL3 P4HA2 STOM JAK1 PFKFB3 ALPI NECTIN2 TLR3 RTCB LMBR1L TGOLN2 GSDME HHLA2 LRAT CYBRD1 CD58 ADM SLC9A1 MTHFS PGRMC2 ITGB4 HLA-DRB4 GGTLC1 FBXO32 HRH3 ITGB5 LARGE1 CEACAM6 SLC3A2 POLR2C HLA-DMA SQSTM1 NHERF1 ALAS1 EXT2 ABHD5 MSRA CNDP2 SEC22C MUC3B EXOC6B UBE2R2 DHDH RNF19B PON3 DYRK2 CAB39 DOK4 SMCO4 LAMB2 GALT XPNPEP2 SLC3A1 PAQR3 MEP1B SLC17A5 SP100 CD63 FBXO24 NR0B2 SLC16A4 EPS8L3 POLD4 CTSB ERRFI1 VIL1 ACKR3 TNFRSF21 MYO7A ABTB2 APOBEC1 MCOLN1 SDCBP2 DPP4 AMFR BCO1 GTPBP2 PRKAB2 TFF1 APOA1 SLC15A1 ACLY APOB MUC17 NDFIP1 SLC31A2 LRRC8A LAMP2 NUB1 CDHR5 CDR2 ATP8B2 CYP2B6 FBXL18 IFNGR2 LAMA3 RIOK3 APOA4 GPR137B H1-2 STX3 SECTM1 GAL3ST1 SLC7A7 CD160 FOXO3 PTK2B GLRX MXI1 TMBIM6 ITGB7 ABCG1 CD74 H2BC5 ACE2 RSPH3 PTPRR CCDC120 TBC1D13 CERS2 OTUD7B LITAF MME TM4SF5 CST3 LRP10 GRIK5 TNFRSF1B BOC IGF2R MPP1 FKBP1B LGMN RAB17 GLO1 CPD PSEN2 UBB PEA15 HFE ACY1 P2RY2 SMPD1 FOXO4 RCAN1 SCAMP5 GPRC5C TPP1 DST TES GLB1L MAF LAMP1 STIM1 CTDSP2 FA2H GPA33 RHPN2 EGLN3 PIGS AQP3 PLXNB2 CYP3A4 DNASE1 SLC25A5 IL6ST MGAT1 HDAC5 C8G RHOF RHBDF1 TJP1 ABHD3 PBXIP1 MAP1LC3B KIFC3 HBP1 SMAD7 CEACAM1 GABARAP DUSP3 SLC6A8 KMT2C CSH2 F10 ISG20 H2AC18 PLEC S100A10 CTBS GPT SERTAD1 CD59 INSR GATA5 CYP2C9 LAMB3 SEC14L2 FEZ2 BMF SULT1A1 CORO1A GGT1 SLC5A1 UGT1A4 EDN3 PDLIM2 APOC3 KLRD1 SNX4 YPEL3 BDKRB2 LHFPL2 HLA-DRB3 SEPHS2 MEP1A ENPP4 TK2 EPAS1 GABARAPL2 TXNRD1 FCER1G PFKFB4 RHOC TEX10 IL2RB FUT6 SHBG ACSL5 ALPK3 FUCA1 KCNK5 FHL2 GZMA IDS CHMP2A CLN5 ARPC1B DGAT2 CA11 CHPF VILL HYI RPS6KA5 DAPK2 IL2RG TUBB MYO15B SUSD6 TIMP2 CYP4F2 PCNX1 SLC36A1 EPB41L4B GPX4 FBXO2 CIDEC STAT6 SH2D3A DGKA SURF4 AKTIP NBL1 TNFRSF1A YIPF5 PGPEP1 PTPRF BCL2L11 ALDOB ADIPOR2 ENPP3 PMEPA1 CTSD CD247 GABARAPL1 SLC16A3 CD40LG TCF7L2 PRAP1 ADCY9 PLAAT2 SERPINE2 FGL2 LAIR1 GADD45B ANK3 RASA4 CTSE OCIAD2 CDC50A CXCL16

Column: 1471-2164-13-274-S7.xlsx-35Signature_gmx-Unnamed_18
Genes (276): KAT2A GPX2 NOP56 MYB SRPRB RPL35 NUCKS1 PPIE XPO4 RFC3 GNPNAT1 EXO1 CDC20 NME1 PFAS ARHGAP8 MNS1 CENPF IDH2 RPL31 SNRPD1 ODF2 TACC3 UNG RANBP1 RPLP0 DDX10 MEST CKS2 UBE2C SAC3D1 EZH2 KIFC1 TOMM40 B4GALT7 FARSB NTF3 ZWINT NASP RAB35 DTYMK PUS1 NAB1 WDR43 RPL5 ZNF367 KIF14 CKAP4 FXN CKAP2 LIMK2 BRIX1 MCM3 ASPM PPP1R12B BIVM ANLN HELLS GGH IVD CFD DYRK4 CCNB2 OGDHL AGR2 PPP1R1B SIPA1L2 DLGAP5 KIF15 ATIC TUBGCP5 DEPDC1 GSTO2 PM20D2 LRIG1 MRPS17 RPL34 LBR RPS8 MAD2L1 RPL10A NME2 ILF3 CAD TRAP1 ANKRD36B IPO5 MSH5 IARS1 RPL3 KIF4A PRKDC CDT1 RPL36A DMBT1 TBC1D4 GCAT MDC1 RPL22 FEN1 LGTN SNRPA SLC38A1 CDKN3 POU2AF1 LMNB1 FBP2 TK1 H1-10 RPL7 PRPS2 CENPK MRPS28 ATF7IP IMPA2 SPAG5 TIMELESS PTTG2 KIF9 LRPPRC MCM7 AHI1 PRRC2C ECT2 CENPA PHB1 PRC1 GDAP1 DARS1 QTRT1 ELAPOR1 SLC12A2 NENF NUP210 CCDC34 PTTG1 OLFM4 NCAPG2 ABCE1 FRZB DCLRE1B POLQ OIP5 SRSF1 TYMS AURKA ORC6 CEP83 HMGA2 NDRG2 EMP2 NOTCH1 EBPL PIGU EPN3 RPS17 RACGAP1 TP53I11 ADRA2A SOX9 ARHGAP24 ITGB3BP PPAN ANAPC1 ZNF300 SKP2 PPIA BUB1B TRA2B NDC80 GSS RRS1 DSCC1 KIF11 RACK1 DUT FBL PPIL1 NUF2 CCNB1 ADK RETNLB IMPDH2 PROM2 MCM2 CENPI HMGB2 SSPN CENPU UHRF1 DKC1 PSRC1 LMNB2 PSAT1 NUSAP1 RPL13 C1QBP RPL15 POLD3 IQGAP3 PAICS RDH13 CDC7 HILPDA TOP2A CEP295 ZNF544 TP53 UNC5D NXT1 MRPL24 PUM3 CENPE ATAD3A SLC44A2 MKI67 E2F7 RPL6 RRM2 KIF23 EPHB2 RPS19 ADD3 KIF2C NANS DENND2A MRPL12 ORC1 POLR3B CD47 CHAF1B TKT MELK CDCA7 KPNA2 SNU13 ZNF74 CDC45 RPS4X NHP2 MTFR2 PMS1 MRPS12 RPS24 PCLAF DNMT3B EPRS1 ENC1 CCNA2 GPSM2 RBM25 NCAPH CSE1L PTMA DDX18 MFHAS1 HMMR RPL4 EHF NUDT15 CCND1 GTSE1 KIF20A BIRC5 MCM4 HSPD1 RPL39 VRK1 ATXN7L1 PBK POP5 FOXM1 IGLL1 ITLN1 COQ3 ZNRF3

Column: 1471-2164-13-274-S7.xlsx-35Signature_gmx-Unnamed_19
Genes (40): SOX9 CCN1 SLCO3A1 SOCS2 PDLIM2 FSTL1 HUNK PLEKHB1 LGR5 KIF12 CDK6 OLFM4 UTRN DDIT4 ARL4C DGKG SHROOM1 IGFBP4 RGMB SORCS2 NKD1 PTPRO CES3 PLS3 JUN TNFRSF19 SLC14A1 CD44 SCN2B NAV1 SOX6 PDGFA NR2E3 NRN1 RNF43 SFXN3 EPHB3 SP5 LAMB3 ADORA1

Column: 1471-2164-13-274-S7.xlsx-35Signature_gmx-Unnamed_20
Genes (145): SEMA5A PID1 FBN1 POSTN CITED2 TFPI PRRX1 GADD45B CYBRD1 CADM3 ROR1 MMP2 COL3A1 MAGEH1 HAS2 PPARG NID1 IL17RC TAGLN AOX1 MYL9 ZFHX4 ANOS1 IGFBP3 ITGA10 NEBL AGTR1 NR2F1 GRB10 DCN RHOBTB3 DNAJB4 RIMS1 GREM1 ASMTL PLAAT3 PCOLCE COL6A1 PCDH9 BGN KANK2 LIN7A DUSP1 FN1 FBLN5 CDH11 TSC22D3 LRIG1 TNFAIP6 COL1A2 CDH18 TRPA1 ANXA6 ACKR1 MFAP2 CYFIP2 ENPP2 HMOX1 PNMA2 PRKCA MAP1B NLRP1 PMP22 TGFBR3 WNT5B SPOCK1 FBLN1 SCG5 REPS2 CREB3L1 NNMT NID2 TWIST1 VCAN MLLT3 STC2 NECTIN3 PTX3 MME ZBTB16 RGS17 DOCK10 CLEC3B ITGBL1 ZEB1 ARMCX2 PTGER4 TRAM2 NREP SHROOM2 THY1 RGL1 SYT11 COL6A3 AP1S2 FERMT2 KCNJ6 KAT2B LTBP1 DLC1 RGS4 COL5A2 PRR16 ATP6V0E2 PODXL ENPP1 COL1A1 SRGN ANPEP BEX4 CCN2 CDH2 TOX PDGFRL BIN1 TAF9B CYTIP KCNMA1 IGFBP4 DDR2 OLFML3 GLRX PTGER2 AAMDC DDAH1 CYP1B1 RPS6KA2 CHN1 PRUNE2 PLPP3 SATB2 COL6A2 DPYSL3 MLPH PTGFR TBL1X SDC2 EPHB2 UGDH PPP1R3C GNG11 SNED1 ENOX1 EML1 NPTX2

Column: 1471-2164-13-274-S7.xlsx-35Signature_gmx-Unnamed_21
Genes (76): TMTC1 SERPINE1 F3 GLUD1 SRSF4 SLC7A11 LPP SOBP C2CD2 EDNRB SRPX2 ZBTB16 CHST2 RPS11 RND3 POPDC3 CCNI PTEN SNAI2 PALM2AKAP2 AFF4 IGF2BP2 GPM6B SEC24D WLS HMGA2 RUFY3 SCG2 NUMB EEF1D RGS17 PAPPA LIPG ZNF493 FKBP5 UCHL1 DLC1 TIMP4 FYRD1 RWDD2B FADS3 DTWD1 JMJD1C CALD1 CHD9 SGCB USP34 FNDC3B AKR1C2 WNT5B LARP6 GOLGA8A TFPI TRIO MAP4K4 RASD1 TMEM132C SYTL4 LRRFIP1 CALU BHMT2 MGST1 EIF4B COL3A1 RLIM LPAR1 N4BP2L2 EBF2 SLC20A1 LAMA1 AKR1C1 IRS2 ANKRD10 FN1 ANKRD28 EBF1

Column: 1471-2164-13-274-S7.xlsx-35Signature_gmx-Unnamed_22
Genes (79): MSH2 SLC7A7 TFF3 COL17A1 BOP1 PRSS23 PCK1 UQCRB COX4I1 CALCOCO2 CCT3 SSBP1 DNAJC9 CD47 TXN RPS12 RPL31 DNAJA1 HERPUD1 COX6C FBL MGST3 LRRFIP1 SERPINA1 YIPF3 PSMD13 PDZK1IP1 SLC25A13 NFIL3 HNRNPA3 POLR2H TMX4 SULT1A3 AHNAK2 GSTP1 ANXA3 PPL CKS2 KANK1 TARS1 INSIG1 NACA FTH1 UBE2E3 PSMD4 H2AC8 BSG ALDH9A1 COX6B1 COPS5 RPS4Y1 BAMBI HNRNPM STK3 EMG1 SMPD4 HNRNPC APLP2 HSP90AB1 NDUFA1 RPS5 MDK BTF3 CFB DNPH1 NDUFS2 MRPL12 LAMB3 B2M HSP90B1 SUB1 RPS15A NME1 ERP29 TAF7 RABGGTB PLAAT3 RBP1 LSR

Column: 1471-2164-13-274-S7.xlsx-35Signature_gmx-Unnamed_23
Genes (97): NADK MUC13 TENT5A CENPV APOA1 RUNDC3B PLCXD2 ACE ANKRD9 C19orf33 REEP6 EIF4EBP2 APOB TREH ABCG5 SLC6A19 ANKRD12 LUZP1 BIRC3 CTSE PCSK5 SLC5A9 RESF1 WBP4 MUC3B ACE2 UGT2B15 TNRC6B MME RNF128 TRPM6 MPHOSPH8 NR1I2 STYK1 VNN1 HOOK1 SULT2A1 ERCC5 UNC5CL MTTP EPG5 MS4A8 SLC15A1 PAOX BCO1 SLC39A4 SIDT2 UGT2B17 TCIRG1 ALPI SLC13A2 RBP2 PDGFA FAM3C DAB1 ERICH4 CA13 XRN1 FMO5 CYP3A5 CDHR5 SCAF4 CDS1 SLC5A1 ADAT3 CES2 KCNJ13 SPRN PTPRH HAPLN4 SFN PDXK CRYBG2 HHLA2 TMC5 SOWAHA ARL14 SLC31A1 TMCC3 CYP2C18 REG1B ALDOB DGCR8 CDHR2 FGD4 SLC5A12 PNLIPRP2 ENTPD7 GOLIM4 VIL1 MARVELD2 PLEKHH1 TM4SF5 KIZ NIPBL USP42 TM4SF20

Column: 1471-2164-13-274-S7.xlsx-35Signature_gmx-Unnamed_24
Genes (189): PAK1 FGD4 AXDND1 AKAP7 RMDN2 ZDHHC23 STXBP5 PIGW HMGCR CCNB1 BAG1 PTPRR ZNF468 MXD1 MTM1 TMCC3 DHRS9 CPT2 ZNF823 ATP23 PKIB SAMD9 TPD52 DNAJC9 NCAPG TRAPPC10 TBC1D8B IL18 TTC39B MLLT3 SPAG1 PAQR8 ZNF165 WDR4 IMPA1 SLC38A9 YOD1 PGM2 TPH1 LRRC31 NDUFAF7 SIRAL1 ARL14 KIF11 POC1B NR3C2 NR5A2 FAM117B AVL9 SETD9 CRIPT LGR4 TLCD4 CDK8 LPAR5 DYRK2 DLGAP5 PLD1 GEN1 BCL2L15 CCNYL1 ATF1 BUB1B EPB41L4B TRMT10A CLCA4 AMMECR1 PGCKA1 SATB2 RUNDC3B SEH1L SYT13 LRRC19 PACRGL LRRC66 CPSF2 PLCXD2 ECT2 LARP1B ANLN LRPPRC LY75 TTK TSC22D1 MPHOSPH9 FAM110C MECOM ELOVL6 ZSCAN16 RXYLT1 ENPP3 SLC41A2 SH3RF2 DPP10 BTC BCL2L14 ASPM TRPM6 LIMK2 NSUN7 UGGT2 MYO5B CAAP1 PLCE1 ZC3H12C STX19 UGDH SOCS6 NXPE1 MIER3 GMFB SLC16A1 GRSF1 ZWILCH PPARGC1A ZMYM6 SMC6 HPSE KICS2 BCL11A STAMBPL1 DBF4 LSM5 FASTKD1 TRIQK MCTP2 CLDN23 LARP4 CENPU LRATD1 SLC25A43 TFAM HIGD1A ELL3 FOXP2 RNF138 MTF2 CERS6 MRPS25 DCAF13 KIF18B CARNMT1 MTFR2 HOOK1 BMP2 STYK1 TTF2 UGT2B17 GALNT5 OPA1 PDIA3 CENPK E2F8 AURKA SLC2A13 PFKFB2 VTA1 FAR2 C3orf52 RAD51AP1 NECTIN3 GALNT4 CALML4 DSC2 GRAMD1C AFG3L2 POMP CDC7 PPID CDKN2B TRPA1 AGPS BMP2K PTBP3 KIF16B ZNF57 PGGT1B UBR5 CFTR UGT2B15 IL13RA1 MPP7 EZH2 HMMR TMEM209 ELMOD2 ZNF91 NAPEPLD DNAI4

Column: 1471-2164-13-274-S7.xlsx-35Signature_gmx-Unnamed_25
Genes (178): SQLE RIOK2 CEP41 DCAF13 NETO2 MAP4K4 RXYLT1 KDELR3 ADAMTS6 HGF TWSG1 CCDC50 KAT2B TMEM200A SLC38A9 GPR176 LAYN GTPBP4 AP4E1 ANTXR1 SOCS5 SYNCRIP PRR16 AMMECR1 TRAM2 BMPER SPOCD1 AVEN PAPPA EXT1 ASF1A MYBL1 FMN2 PMAIP1 LRP12 NABP1 SULF1 RRP15 SCUBE3 GOLT1B HSPA13 FN1 THBS1 CEMIP ERO1A POMP TNFSF4 EIF5A2 BPNT2 TCP11L1 LOX WNT5B SYNC NRBF2 UTP25 ARHGAP22 CDK7 ITGBL1 IKBIP FAS SMC2 E2F7 MAPK1 TGFB2 GRSF1 MPZL1 ATAD2 MTMR2 DIAPH3 YIF1B SLC7A11 CCDC80 SGCB TSLIG3A AP2B1 TMEM167A PGM2 ITGA11 STAMBPL1 NT5E GLIPR1 NLN KIF2A KIF23 PSMD14 DCBLD1 NQO1 TNPO1 SHMT2 PANX1 FOXD1 SIX4 SLC7A5 BPGM EXOC5 BCAT1 UBASH3B HMGA2 TRPA1 FBN2 IPO5 DKK1 ANLN FOSL1 ABL2 ULBP2 C6orf120 UTP15 ZWILCH SPCS3 DUSP14 NME7 LAMC1 KRTAP1-5 CDH2 TRIM59 EBNA1BP2 GLIS3 SSR1 SMC4 SPDL1 GPATCH4 DIPK1A SLC16A3 CDC27 JADE1 SERPINE1 ANP32E ZNF281 GMFB RAB3B COL11A1 STXBP5 MTHFD1L STK17A NAV3 FGFR1OP2 COL8A1 TNFRSF11B GPX8 FST HS3ST3B1 PTX3 TIGAR TXNRD1 LACC1 RTCA DOK5 XYLT1 P4HA1 PLOD2 WNT5A CBS FGF2 PHLDA1 HAS2 LACTB CHEK1 NAV1 GBE1 VEGFC BDNF KLHL7 TNFRSF10D ARMC9 COL12A1 ALDH1L2 SNX25 SYT11 NRAS NUDCD1 SOAT1 RCN3 TMED5 AGPS HACD1 IL13RA2 FZD2

Column: 1471-2164-13-274-S7.xlsx-35Signature_gmx-Unnamed_26
Genes (57): MMP2 PDGFRB CD68 SDC2 VIM PCOLCE CTSZ PHGDH GALK1 PROCR INHBA FMO1 DDR2 PPIC IRF7 TNC CXCL5 PDGFRA ASNS COL6A2 PTGS1 IL11 VLDLR COL6A1 CDH2 PMP22 B2M RRAS STAT1 SLC3A2 ACKR3 UPP1 BCL3 IFITM3 SNAI1 IFIT1 CDH15 RNASET2 SPARC MMP12 CXCL1 S100A8 HTRA1 ADA MMP13 CYP1B1 SLPI PLA2G7 ISG15 ADSS2 HIF1A DCN GAS1 GBP3 MTHFD2 SRM DAB2

Column: 1471-2164-13-274-S7.xlsx-35Signature_gmx-Unnamed_27
Genes (53): CREBBP NKX3-1 CDKN2A ACTB BRCA2 APC TP53 EP300 GAPDH CFL1 MN1 ATM SMAD4 FAT2 SDHD RASSF1 WT1 NF2 SMARCB1 NOTCH1 CYLD SMAD2 LCMT2 VHL RB1 STK11 IRF1 FANCA CHEK2 CDKN1B FH PTCH1 BRCA1 FLCN CDKN2D TGFBR1 MSH2 TSC1 NBN PTEN OPN1LW CCL26 TSC2 FBXW7 RUNX3 CDH1 FAT3 TGFBR2 CDKN1C CDC73 FHIT NF1 MEN1

Column: 1471-2164-13-274-S7.xlsx-35Signature_gmx-Unnamed_28
Genes (133): CTNNA1 F11R GNAI3 CLDN11 GNAI2 CLDN1 HRAS MYH8 MYL5 CLDN8 AKT3 CASK MAGI1 MRAS MYL10 PRKCA MAGI2 RAB3B CDC42 MYL9 GNAI1 RRAS2 EPB41L2 PPP2R3B MYH9 MYH2 MYH1 PPP2R3A LLGL2 PPP2R2A ACTG1 PPM1J EXOC3 TJP1 RRAS CTNNA2 PRKCG CLDN15 CSNK2B VAPA PALS1 CLDN17 CLDN18 TJP2 PATJ LLGL1 ACTB CLDN10 TJP3 CLDN5 CRB3 SPTAN1 MYH13 KRAS PRKCZ CLDN16 AKT2 EPB41 MYH3 PPP2CB CLDN23 JAM3 CTNNA3 MYH4 PTEN MYH15 PARD6B TJAP1 PPP2R1A ACTN2 RAB13 NRAS CSNK2A1 CLDN4 PRKCI AFDN CLDN22 PRKCB IGSF5 PPP2R2C MYH14 MYL11 CLDN20 HCLS1 PRKCQ MPDZ EPB41L1 MAGI3 CSNK2A2 ASH1L EPB41L3 MYL2 OCLN CGN AKT1 CLDN3 CLDN2 AMOTL1 PTPA ACTN1 CTNNB1 CLDN6 CLDN19 ACTN3 MYH7 MYH11 YES1 EXOC4 PRKCD MAP3K20 PPP2R2B YBX3 RHOA SRC PRKCH CLDN9 SYMPK CTTN PARD6A MYH6 CLDN14 MYH10 PPP2R1B MYH7B MYL7 CDK4 PARD3 JAM2 PRKCE PPP2CA ACTN4 CLDN7 PARD6G
